Paper: PMC11761038
Gene lists read by software from the paper's tables and supplementary files (Rummagene). Names were converted to human gene symbols, whatever the organism studied; row order is not kept.

Column: NIHPP2025.01.15.633265v1-supplement-1.pdf-1-Measure
Genes (11): IL6, CXCL2, IL18, IL2, CCL4, IL9, CCL5, IL4, TNFSF13B, IL10, TNFSF11
